Gene lists read by software from the paper's tables and supplementary files (Rummagene). Names were converted to human gene symbols, whatever the organism studied; row order is not kept.

Genes (9): ACTB APP DYRK1A EEA1 GAPDH NEFH POU3F2 RCAN1 SYNJ1
Column: v1.xml--Antigen

Paper: PMC9133025
